Paper: PMC11192629
Source: Rummagene, which extracts columns of genes from supplementary tables. Genes are given as human symbols even where the study used another organism, and not in the table's order.

Column: 41417_2024_Article_741.nxml-Table_1-Gene
Genes (5): PIK3CA, BRAF, KRAS, IDH1, TP53

Column: 41417_2024_Article_741.nxml-Table_3-Gene
Genes (6): EEF1A1, FTH1, RPL32, ACTB, EEF2, TMSB10

Column: 41417_2024_Article_741.nxml-Table_4-Gene
Genes (8): SNX3, KIF2A, MPC1, ACRBP, ACTB, FTH1, UBC, CAVIN2

Column: 41417_2024_741_MOESM1_ESM.docx-0-gene
Genes (12): LRP1B, FAT4, PTEN, ATM, BRAF, BRCA2, BRCA1, PIK3CA, TP53, MLH1, KRAS, APC
